Paper: PMC8872742
Source: Rummagene, which extracts columns of genes from supplementary tables. Genes are given as human symbols even where the study used another organism, and not in the table's order.

Column: pnas.2121663119.sd11.xlsx-Sheet1-Immune_cell_marker_genes
Genes (155): ACSL1, ACTB, ALDH1A1, ANXA2, ANXA5, ASAH1, ATP6V1A, B2M, BACH2, BCL2A1, BLK, C5AR1, CAMP, CCR1, CD14, CD163, CD19, CD22, CD37, CD52, CD68, CD79A, CD79B, CD83, CD86, CD8A, COTL1, CPM, CREB5, CSF3R, CST3, CSTA, CTSC, CTSS, CYBA, DAPK1, DENND4A, DHRS9, DIP2C, DUSP6, DYSF, EEF1A1, EIF4G3, FCHSD2, FCN1, FCRL1, FCRLA, FGR, FN1, FOS, FTH1, FTL, GLUL, GNA15, GPR183, GPX1, GRB2, GRN, GZMM, HCK, HCST, HIF1A, HOPX, ID2, IDO1, IFI30, IL7R, IMPA2, INPP4B, ITGAX, ITM2B, JUNB, KLF4, LAT2, LEF1, LGALS3, LGMN, LRRC25, LST1, LTA4H, LTB, LYN, LYZ, MAP3K8, MEF2C, MS4A1, MS4A6A, MS4A7, MT2A, NKG7, NPC2, OSBPL11, PAX5, PGD, PILRA, PLAC8, PLBD1, PLCG2, PTPRJ, PYCARD, RALGPS2, RAP1GAP2, RAPGEF1, RBM47, RETN, RNASE6, RNF130, RPL10A, RPL27A, RPL30, RPL32, RPL35A, RPLP2, RPS14, RPS15, RPS16, RPS20, RPS27, RPS28, RPS29, RPS5, RPS7, RRAS2, S100A8, S100A9, SAT1, SEL1L3, SERPINB1, SGK1, SH3BGRL, SLC11A1, SLC31A2, SMAP2, SOD2, SP140, SPI1, STAG1, SWAP70, SYK, TCF4, TCF7L2, THBS1, TIMP1, TKT, TLR4, TMEM131, TPT1, TSPAN33, TSPO, UBASH3B, USP36, VCAN, VIM, VMO1, WDFY4
